Source: Rummagene, which extracts columns of genes from supplementary tables. Genes are given as human symbols even where the study used another organism, and not in the table's order.

Genes (1900): MICAL3 IGFBP5 PLEK2 THRAP3 SVBP FMOD SPON2 MIA FHDC1 GUSB MTFR1L LCTL RASSF10 DAP SCNN1B MXRA8 COL4A1 LRRC15 ARHGAP15 SLC2A10 SRPRA SNAI1 CNN3 TMED9 GGACT ZNF436 PCED1B BCR KIN CD164 ADO CD53 CLEC4F ANXA4 AMZ1 MRPS17 HGD APOBEC3C FBLN5 PLOD1 NOS2 KANK2 ADAMTS20 ICMT ETV4 ANG UPF2 KIF3A PTCHD4 PSMD8 KMO DIP2C LOX SHMT1 ATOH8 TNK2 ZNF468 CFAP251 RIPK1 FCGR2A AGO3 DR1 BST2 CCDC30 EHMT2 CLCF1 TERT HDAC5 ST3GAL3 USP48 DOP1A PLOD3 HS3ST3B1 DPY19L1 KCNIP3 LDLRAD2 MMS19 NFE2L3 RAB27A ZNF737 RARS1 GNAI3 DERL3 KDELR1 PRPF18 COLGALT1 LDHA TMEM220 ATP6V0B MTPAP LDAF1 SERPINA5 GALNT13 GMPPB TNKS2 KDELR2 VAX2 FAM120AOS CHODL RETREG2 ANKRD26 PPIF GEMIN7 CFAP90 DRC12 ZNF534 DMAC2 GALM FRRS1 COL5A2 CFAP45 RPA3 AEN TJP2 TENT5A ATRX FXYD6 PPCS PTGR1 THBS4 MRPL36 PGK1 MEIS1 VPS13D SPATS2L H2BC11 CALR CTBP2 CDKN3 PPIC GRB10 SLIT1 EFCAB10 KIAA2013 ARF4 TRIM61 KCNK3 ZDHHC22 ZNRF2 PEA15 C1R MIPEP GAPT PARP12 SEMA4G NAP1L1 CALU COL5A1 SH2D2A ASB1 ALG1 TRAM1 ARSD PHTF1 BCL10 UROD DROSHA ERMAP KDM4A EMILIN2 CAVIN1 TMCC1 TRIM5 SEMA3F CXCL10 ZNF684 AIRIM PPP1R36 CENPL CNPY4 UBXN1 PRKD2 LATS2 GFRA1 BGN DENND10 WIPI1 RUBCNL TTYH3 LGALS8 MSS51 P2RY1 FAM133A USP1 TIGAR CCT6A TMEM248 COMMD10 LIF VIM GSDMD PLSCR1 DNAJC22 RGR KIF9 SPA17 CIMIP2C C7orf57 DHRS2 FGFRL1 CFH SERPINH1 HMGN2 LRRC8E FAM117B RFC2 LAMA2 KLC4 SERPINB8 MXRA5 SGMS2 DEDD2 ABCC3 LTF GPR157 ZBTB42 ANKRD53 NSUN6 MYCBP SPMIP4 PCOLCE SOCS1 LOXL2 TMEM147 S1PR3 ARSJ CARMIL3 SGMS1 LDHB SOX6 FKBP11 IDI1 PCNA IL13RA1 EDARADD PODXL2 IFT25 HEBP2 HIP1R MAP3K20 ITGB3 REXO2 OSGIN2 CYB561D1 ARSI CASP1 MMP14 RHBDL3 RNF146 MARCHF8 ATP5PB STIL ZNF230 ANXA1 ERCC1 TAX1BP3 CD109 TLCD5 GCK EFCAB12 ALDH1L2 NPNT CDC123 PRPF38B DOK3 ARHGAP12 MRPL37 RHOD BCL2L12 WNT16 UBQLN2 SCMH1 CAST ZNF473 UTP11 RRAGC FABP7 PRLHR FGGY APCDD1L GLI1 MTARC2 PDIA6 CREB3L1 SLC67A1 TMEM234 FN1 TAPT1 MYL12A PCSK5 EVC MGST2 SOD2 CHI3L1 ZCCHC24 C5orf15 POLR1D SCPEP1 REEP4 CD101 RBMS1 IQUB SLC4A2 NAMPT PRPF38A RUFY2 MAN1C1 SUSD5 HMGCR C1orf53 FERMT1 SOCS2 EFNB1 COL3A1 NFYA HOXA10 ALDH2 FAM3C FABP5 VKORC1 LRCH2 BMP2 SCNN1G NPHP1 ALCAM FBLIM1 HSPB6 MAK SMC3 OPHN1 CSTF2T MSN PTPN2 SPRY2 ZNF552 SP100 F2RL2 CNGA3 CAPZA2 TOM1L1 TMEM59 H2BC9 TUBB6 CARD16 FRY RPL3 CTSK NOLC1 DOCK7 RPAP2 VAV3 RSPH4A SHC1 PLK3 ABRACL CAPZA1 H2BC12 USP20 PDZD8 BCAS4 HSPB1 KMT2A HOXA5 RBBP4 VPS52 BCL7B HRH1 EFS S100A6 RAB5IF USP27X HFE C2orf66 KCNE5 ACTN1 WASHC2C ESPNL FBXO39 MBD2 EFNB2 ABTB2 RBSN NRDC ZSCAN2 RGN EPC1 TCF7 HNRNPA1L2 ZSCAN22 WDR41 THNSL1 PHF11 CCDC152 LRRC75B DPYD MOV10 MGAT4B MCUB TTC12 WDR77 USP54 LTBR ACADM MXRA7 SIK3 CCDC125 SEPHS1 DRG2 ATP9A THRA TCIRG1 PDLIM4 ITGA4 CALCRL ZNF638 GDPD2 NCF1 GLI3 MED18 CRY2 EOGT ASCC1 DRAM2 GABBR1 MYH7 TNFRSF8 PSPH TCAF2 SERPINA3 MFN2 EPHA2 PPP1R1C IL17RC ITPKC TBC1D1 ARMC9 BCL7A GRIN3A P2RX6 SLC4A5 PELI2 TMEM67 EIF4B NAGA GALE OLFML2B CDKN2C PKD2 PGD CHRNA1 ANGPTL2 FBXO42 SECISBP2 FHOD1 EPCIP ADAM12 RSBN1 CDC42BPG CCNB1 FCHSD2 ST8SIA4 TAFA3 COL8A2 ZNF22 CPEB3 SLC2A4RG TMEM107 CASP8 BSDC1 MAPT TTC4 NCR3LG1 ARL3 EXTL2 CALD1 BCAP29 METTL1 DHDDS NPHP4 GALNT12 COXFA4L3 ALG6 NIBAN1 GRWD1 CFAP157 RIPK2 COL1A2 DNAJB12 SPP1 SOX8 TMEM39B ABLIM1 KIAA1755 MMP24 AGTR1 ALOX5 SNX7 THUMPD1 GALNT2 C1orf174 MUL1 COL6A1 KCTD14 KIF18A VOPP1 ITGA5 TFRC VDR AFAP1L1 PLBD1 EMILIN1 HOXB7 TMBIM1 NMI AQP5 SF3A1 SHD KIZ FAM20C TNFRSF12A TUB PLP2 CANT1 FPGT CCDC146 GRIK4 PPIE LXN AP2B1 ZMYM1 PLS3 CCL20 RUNX1 SMARCC2 CYB5R1 TBL2 MMP11 TMEM230 SERPINB1 ZNF45 NECAP2 HNRNPH2 KCNN4 LRRTM4 TMEM176B TASOR2 FBLN7 TRMT2B P3H1 OPLAH IFT56 LRRC1 ARPC5 NLGN2 ALPK3 EPHB4 OLFML2A TCTA BET1 ZNF816 SLC66A3 SH2D4A TDO2 ULK4 CREB3L4 INPP1 FBP1 ICAM3 SHCBP1 ZNF25 CCNYL1 CTSZ RNF112 CZIB ZC3H6 FASN LRP4 MAB21L2 TM2D1 MAGOH LSM5 CROT KIAA0040 SPATA17 TICAM2 HNRNPH3 PRICKLE3 GDAP1L1 NUTM2D HS2ST1 VASN ATP6V1C2 NPC2 RPS25 GJB2 ERRFI1 CHI3L2 CUL7 WASF2 RPL4 COL1A1 CAMLG TSTD1 NUP37 HDAC1 RBP1 TCF12 KYAT1 DDX20 WLS GDAP2 TXLNA REM1 TAF13 NALCN MX1 B3GNT7 TBC1D10A TTF2 CD248 CCDC8 HOXB3 LGALS3 RGS16 PARD3 SYDE1 UBE2J2 ZEB1 AKIRIN1 DNTTIP2 BATF3 ITGB3BP MARCHF4 SNAI2 ATF5 ZNF383 ELMOD2 PLA2G2A KPNA2 C8orf76 RIPOR3 APOBEC3F TLCD3B GSAP TSC1 CYP2S1 TCTN2 SLC27A3 WARS2 MTCL3 ZHX2 G6PC2 SPIN3 ETV7 WAC PIGB ZMPSTE24 DDX42 PTPN22 ARHGEF10L PDLIM3 ZBTB44 NECTIN2 SPATA6 H6PD EIF4ENIF1 SERPINE1 SPAG9 ASPN CEPT1 BCCIP PGM1 ARPC2 TMEM97 SLC47A1 RPA2 EPHX3 LRRC20 DCTD ZNF600 STK17A PDPN STAC ZNF217 RPL39L NSUN4 CLDN23 RNF39 G0S2 SMAD7 CTF1 RAP1B SMC4 PDGFRL ENPP1 SRSF11 FAM149B1 CHAF1B TMCO4 MIER1 GNG5 AARS1 CIMAP3 ZNF181 KDM3B MR1 DNAAF3 MTA3 HSF2BP GLMP OTP POGLUT3 NEK8 ERBB2 PEPD APOBEC3G STC1 UNC45A PCBP3 DYNLT5 TDRKH TARS3 NMT2 POLL GRIA4 FKBP1A TRPM8 PNMA1 SYF2 CLEC2B NKX2-5 TPPP3 PSMA2 HK3 TMT1B ZNF345 HCN3 RGS19 DUSP26 IL7 TEX19 UNC80 ADA2 RSF1 ANXA2R RTCA TUBA1C ZNF701 RINL DCLRE1B KIFBP PEX5 FAM171A1 MADCAM1 TPRG1 IER5 ZNF765 ACVR2B WEE1 PTPN9 AKAP6 BBS4 MTTP QNG1 BTG3 STEAP3 ETHE1 SSTR2 GAS2L2 KIF21B POP4 FAM110B DDOST PPP1R3B GTF2B SAPCD2 TMEM53 MRM2 CDK2 ADAMTS3 CSMD3 NAP1L3 YIPF1 SLFN12 ZBTB47 RASEF RAB18 EYA4 UNG GALNT3 UPK2 CKLF RHOJ SMS ELOA THBS1 SPRED1 ZC4H2 GCNT2 DSCAML1 SLC43A3 SLC35G2 SHOX2 SCN3A S100A10 PSENEN LAPTM5 RPN2 TRIM67 ZMYND12 TGFB2 ATRAID C1RL PMM2 RGMB HOATZ LRRC36 RDH10 ELL3 TAB1 CELSR3 BRD7 LARP4B MORN3 HACD4 GRIK2 LRATD2 HDHD3 NOX4 MGME1 OLFML3 SCG3 ZNF33A SRRM3 TMEM158 RRN3 ATP5MF PSTPIP1 VAMP5 PHF13 NFYC FCGRT MXI1 CTHRC1 LAMTOR5 TWSG1 KCNJ11 ST7L PLA2G5 CHST2 ZNF438 AGTRAP LEF1 CCNB3 MACROH2A2 NF1 AGBL2 WDFY3 TIMCC PHETA2 CHST6 NOG HOOK3 TRAF5 SLC35D1 ZNF362 TFPI NTNG2 SH3BGRL3 RALGAPA1 DNALI1 NIPSNAP2 ATG13 PROM1 YPEL4 UBIAD1 BZW1 HILPDA ABCC8 TXNDC17 IQCH SDC1 PPA1 TREM1 WAPL ANKRD45 CASP9 GNG12 ETV5 CCDC18 COL8A1 KDM4B KCNIP2 TPM4 S100A11 COQ8B CAPG EMP1 MYOD1 NUP62CL SP140L POLR2F ZNF485 ADPRS SAMD9L P4HA2 CHGB TRAPPC2B HP1BP3 SELL CPA4 GJD3 DMRTA2 ABITRAM KATNAL2 CSDC2 TXNDC5 EEPD1 PTPN12 SPRY4 AOX1 SEC61G FEZF1 NALF1 PDLIM1 TMEM71 HYCC1 KRT75 MGARP GSX2 SSH3 UPP1 ERCC5 TAF1D KLHL4 RER1 LRRC8A LRIT2 GPX7 ZNF34 SRSF10 DNAI4 PLOD2 LRR1 EIF4EBP2 ANKK1 EPN2 PODNL1 ZNF776 ADPRH IL1RAP BACE2 PKN2 POU6F1 TXNDC12 MKRN3 FAM13C MMP9 SLC10A4 RARRES1 TAF3 MSR1 SUPT3H NEK6 PTN YTHDF2 ADM CLDN1 HECTD3 SELENON SELENOF PROSER3 KANSL1L TRAPPC3 PTGFRN PLEKHG1 YTHDC1 SHROOM3 FAAP24 BEND7 ADGRB3 ABHD6 UNC79 TGFB1 GPR84 CYTL1 GNL2 PUSL1 MORN4 CELSR1 IFT22 DCDC2 CDCA7L RARRES2 ALDH1A3 ECE1 ERI3 LSP1 C1GALT1C1 TFAP4 OSBPL9 SLC35F5 FNBP1L FHAD1 TSPAN31 PSMB2 PATZ1 ZNF571 RAB34 DEPDC1 TIFA SEL1L3 ZSWIM8 DSG2 MICOS10 KPNA6 CYP27B1 BDKRB2 ZRANB1 TTC3 ARPC1B SSBP2 BCAS2 TRPC3 PRDX4 SPIRE1 CAVIN3 GPR173 TMEM154 CDCA8 PI4K2B SNIP1 SLC35A2 MPV17 FBLN1 DPH2 GCLM SLC16A3 SNRNP40 ITPRID2 UBA2 TMEM69 PPIA FAF1 PID1 APOL4 PDCD4 PPM1M SERPING1 PTX3 SLF2 PTGS1 GADD45A PRR3 IFNGR2 ZNF644 PKIB PDGFD TRNAU1AP PAWR OSBPL10 KTI12 DENND2A MYD88 ALG14 MARF1 PDIA5 MYCBPAP IGFLR1 HDAC3 TGFBI CRLF3 RUFY3 LAMC1 CFAP210 SLC39A1 RGS22 RNF19B FZD1 RAD54B PSMC4 ABCD3 COX15 GRIK1 CNNM2 CRISPLD1 LPCAT1 SLC30A7 LOXL1 GLUD1 TEAD2 DGCR2 PNRC2 PSME3IP1 CD151 LRRC37B OSMR CCSER2 MCMDC2 ANGPT1 CFAP144 USP11 RGS3 FOXJ1 OR4N2 RPL17 ZNF599 TRIM38 CAMSAP2 KIF5B DRC9 TMEM237 R3HCC1L RPF1 RNF135 FBXL13 BMAL2 B3GNT5 LDB1 ARFGAP2 RPS6KA1 ASB14 ARHGAP18 TNC AK4 CD300LG ADAMTSL4 FKBP10 CMC1 SERTAD3 CALHM6 IRF3 SAA1 NR2E1 CASC3 GPR3 PELO DRAM1 IFI44 FAM114A1 CLIC1 DSN1 COL6A2 EIF2B3 PRELID2 MICALL2 PLA2R1 WRAP73 SERBP1 ULBP3 FAS PTCD3 NET1 ENTPD2 VPS35L DNAH11 INPP5B HOXA4 PTTG1 GNS FLNC ATAD1 MRPS15 NCAM1 IGFBP2 FNDC11 NFKBIZ VEGFA PRR29 TUBGCP2 CDCP1 SERPINA1 MMP2 RTP5 MARCKS TIMP1 TTC38 ZZZ3 FCHSD1 RBM47 CTC1 LSM14A ANKRD16 URI1 GLB1 RHOC TERF2 SHQ1 NUCB1 TOR1B TMEM165 CAPZB RFTN2 DDB2 UBE2F PLA2G6 AP2S1 CLEC5A KCNE4 TNFRSF14 HOXA1 HNRNPUL2 CYTH1 PDGFA S100PBP SSC4D ABI1 SLPI MBOAT1 PPP2R5A FAM76A RAB36 IKBIP MSMP EDRF1 SUFU EIF3L MEGF11 SLC2A9 VTI1A SLC30A5 LRP1B ASIC1 DLL1 CPQ HOPX LSM10 C6orf141 ANTXR2 EID3 IKZF5 GJC1 PRTG SEZ6L CMYA5 ZFP41 FUCA1 IQGAP1 LEFTY2 ZNF613 CFB LRIG1 IRAK4 TUT4 TP53I13 AQP1 KRABD5 PSMA5 PLEKHA4 ZMYND11 LAT2 LRGUK GGCX ZCCHC14 HSPB7 FRA10AC1 CAV2 SSU72 SWAP70 TAGLN2 STOX1 GPR158 TCTN1 ZDHHC12 C1QTNF2 SLAIN1 PANK1 USP34 EFHC2 MRTO4 FZD2 CCNA2 RBM17 TENT5B HNF4G DCN PHF21A NFKBIL1 ACAT2 FUCA2 EIF2A TATDN1 ZCCHC9 EVA1C S100A16 HS3ST1 EBNA1BP2 FSIP1 TSLIG1 MAP4K5 SPATA18 GPBP1L1 RAB32 OGA CTSB SRSF4 VDAC2 GGH RIT1 SFRP4 MARVELD1 LOXL4 ZMYND10 INSM2 FCGR2B CDC6 FXR2 ZDHHC18 IGFBP7 HOXB2 ID3 SF3A3 DNAH9 HOXA7 EN2 TYSND1 TMEM185B RNASE4 COXFA4L2 PHYHIPL FHL3 SAT1 S100A13 MIIP GLUD2 EIF3A ALDH3A1 EFEMP2 ROPN1L MATCAP2 GPR65 SMO BCAT1 DHTKD1 GALNS CLEC18B PDCD11 IGF2BP2 TCEA3 SHFL TWNK ZSCAN5A SPAG17 HUS1 MICU1 JMY JADE3 PLAT ADGRL2 C20orf204 FBXW4 PARS2 PRPF6 SSR3 JMJD1C DTYMK ZMIZ1 POLR2L LRRC46 ITGA7 FKBP9 DNAJC12 PLAUR ZNF90 RXRB NSUN7 ETNK2 LETMD1 RANBP17 TMEM176A SHKBP1 MRGBP DIPK1A SLC7A7 DGCR6 TSPAN4 OCIAD2 CTSA DDIT4L ANKRD55 GAS2L3 GRPEL2 HORMAD2 IL13RA2 CD63 EMP2 GRID1 BIRC3 SEC24D NANP GTPBP4 MLLT6 NRAS SLC12A6 CMPK1 TRIP6 SPPL2A NTAN1 SKAP2 TLK2 CA3 SLC10A3 F11R ZYX TMSB10 MT1M LYPLA1 ACTL10 KLRC3 MRPS12 STBD1 EVA1B ECM2 ZNF474 ZNF432 TEAD3 EVI5L MALSU1 PDLIM7 CARD8 CRIP1 RDH5 LPAR6 RCAN1 ASAP3 FES BANK1 PABPC4L MBIP RAB42 PGM2 MYH6 KIF1B ZNF584 FAP TMEM100 CASP6 PARPBP DPYSL4 SNRPD2 NUP62 OLIG2 COL6A3 SLC7A6OS MOXD1 RCC2 HPS4 STK40 SMAGP CNPY1 SGF29 RRAGB CD40 LAMB2 TUBA1B GYS1 TGIF1 EVC2 RLF XKR8 SLC12A7 MOCOS TMEM121B PYGL B9D2 SCP2 GPR39 IFITM3 CA2 MCAM DRC2 NUDT19 ABL2 RPL22 CTTNBP2 RPP30 KLHDC8A FRZB HPD RNFT1 AVIL TMEM109 KAT6B SLC66A1 AMOTL2 CNIH4 ADAM33 FAM181A SUMF2 CLEC18A SPRY1 ERF MYDGF PSRC1 CD58 NUAK2 PXDNL DIRAS3 ZNF609 TMEM209 LPIN3 IQCC FAM78B MEOX2 BCL3 TMEM255B LAMB1 CSNK1E BEST4 STARD10 RAB38 FLRT1 SOD3 XAF1 FZD6 CAP1 BMAL1 LAP3 STRA6 PAK4 LZIC GDF15 VPS51 TNRC6C KIF2C GINS4 MARCHF5 F2RL1 EBF4 F3 FAM222A DENND2D ARSL ISG20 PDCD1LG2 ALOX5AP MMD2 PHLDA2 GON7 RAP1A GIMAP2 SLC7A14 NAV1 SYNC PARVB KHNYN EXOSC10 POMGNT1 CTIF SOS2 SUPV3L1 EDEM2 RNPEP OLFML1 HIRIP3 C1orf54 JHY HDAC4 LENG9 MRC2 SLC25A21 PIPOX ABHD15 ELF4 CMTM6 FNDC3B SIX5 PCDH15 UBQLN4 TRIM6 CXCL8 CD302 LGR6 CHRNA9 FGFBP3 LCAT BOLA3 OTX1 GLRX IRX5 VRK3 CTTNBP2NL GTPBP1 POSTN MAGEH1 SIKE1 ACTR1A NUMA1 AP1S3 ARHGDIB DLG5 HMGCL NCMAP DNAJC8 TWIST1 FBXO22 HTRA3 NT5C2 SHISAL2A WWP2 DYRK3 CARD19 FCER1G SIRT1 EEF1AKMT2 ZNF530 TMED4 KCNE3 IGF2BP3 SLC14A2 PLAU EIF3I NFIA ARID4A RAP2B BST1 CTBS SPAG4 CENPS CLEC18C TOE1 TRMT5 FBH1 ADPGK HOXB4 USP49 EEF1AKMT3 DNAAF5 MAP1LC3C ZNF691 TMEM170B ERI1 MYBPH RPS27A AMIGO2 SH3GLB1 SLC16A4 AKT2 TET1 CACNG2 SATB1 NADK ANXA5 LRRIQ1 SOCS3 GPN2 ZNF20 IMPA2 DPP4 ZNF416 IFI30 CDHR1 TBC1D14 MEST BID PPIH ABCA13 DST FOXJ3 CLASP2 TAS1R1 EFNA4 SPRED2 TWF2 SCAPER PDIA4 CD276 RDM1 TMEM60 TNFAIP6 BTAF1 DUSP6 PRMT6 ZNF155 NMNAT1 SMOC1 GLA DDX6 CTSC ASB13 MTF2 SRPX2 SYCE2 CGAS POLR1F GBF1 PABPC4 CFAP73 KDELR3 MYOZ1 AURKA ACTN4 TXLNB PRPS2 PSMC2 FLNA MEDAG CASP4 PDZD4 OTOS OSTC CSKMT SERTAD1 PIGT ZNF804A MTMR1 SPIN2B KMT5B FSTL1 MACC1 TMEM167B CEP68 APOBEC3D TMED5 FRMPD1 CFAP96 TMEM51 EDA2R TNFRSF11B ACBD5 GRID2IP SLC39A8 GPSM1 TTLL12 CDC42 RPL7 CCN4 SMIM3 CDR2 SDF4 SULF2 CPT2 COL4A2 VASP RPE65 SZRD1 ZNF711 SEC24C FBXO4 C6orf15 ALG3 HOXC10 NFATC1 PHACTR4 IDI2 KYNU PHC2 SEPTIN8 PELP1 CABP4 SP5 CBR1 MDK MDGA2 FBXO17 CNMD NBR1 EMILIN3 HSD3B7 ATAT1 HLA-DMB EHD2 GAL3ST4 ATG9B DUSP23 SAR1A CEP89 ACAA2 SEPHS2 RIN1 P3H2 VCAM1 LUM TRIT1 ADAM19 CAPNS1 TNFAIP8 TAF12 PTGIR ARL9 FZD5 PAFAH2 SETD9 LIX1L TRIM8 ALDH5A1 CRTAC1 ZNF197 JARID2 NNMT IL10RB CFAP206 TM9SF3 S100A4 PDK1 PLIN2 ACSS3 PARG WDR37 TUT1 SSTR5 SF3B2 EMP3 PEF1 ACACA IGFBP3 KLHL28 FAM111A CASP3 NEMP2 CEP112 GALNT4 SAA2 LRRC41 CDC20 ST13 SHC3 TNFRSF1A LRRC61 PPP1R8 MYO5C CDH6 TMEM106C TMEM50A CENPN FBXW9 RABGAP1 PTPN7 PALLD ECHDC2 CEACAM1 GBE1 TES FAH CXCL11 CPSF4 SNAPC2 KIF13A ULBP1 CLIC4 SP6 STMP1 ESYT1 PNPLA4 SEC22B HEXB MTHFS AK2 CRYZ LGALS1 MED8 ANXA2 GBP1 MAP2K3 STEAP1 ADGRE5 P4HB CSDE1 TRIP4 RCOR2 ASL TCF19 SACK1D ANPEP MAB21L1 E2F7 CCNY GPX8 LRRC42 HMGA2 CMKLR2 RICTOR ORC1 SQOR AEBP1 RASSF2 TMEM214 UNC93B1 TRIP13 MAP3K7CL ECD SLC25A24 CHPF2 PHLPP1 C6orf118 ZNF518B KIAA1614 ITGA3 GSTK1 HIF1AN RAP2A ARL4C PDCD5 RASL10A PHF21B ZNF248 CISH CHST9 TSSK3 ARAP3
Column: noab212_suppl_supplementary_table_s1.xlsx-DEG_CodelrankedTable_IDHmutCode-external_gene_name
Caption: oligodendroglioma. We found that TGFB1 and TGFB2 were among the significantly differentially expressed genes (**Supplementary Table 1**)  Click here for additional data file

Genes (92): FN1 ANXA2 COMP ATP7A TNR PDGFRA COL6A3 APP ADAM10 LAMB3 COL7A1 EMILIN1 ITGA4 ITGB1 COL1A1 MMP2 CLASP1 VCAN COL4A2 JAM2 POSTN JAM3 SPP1 HTRA1 BSG ITGA11 ADTRP ITGAV MMP14 TGFB2 P4HA1 SERPINE1 MMP9 SH3PXD2A COL22A1 CSGALNACT1 PXDN TNC CCN2 MFAP4 BMP1 GAS6 SULF2 COL6A2 FAP ADAMTS3 ITGA2 TGFBI PDGFB PLOD1 COL27A1 ADAMTS4 TGFB1 PLOD2 ANTXR1 ATXN1L ELN THBS1 CCN1 ITGB3 COL4A1 FSCN1 HAS2 ITGA1 ITGA6 NCAN CYP1B1 KDR ITGB5 LOXL3 COL16A1 COL9A3 COL6A1 VWA1 ITGA5 MMP15 PHLDB1 COL12A1 MFAP2 LAMC1 LAMA1 GFAP ABL1 B4GALT1 SOX9 A2M MMP16 ITGA3 LAMB1 TNFRSF11B ADAM19 TIMP1
Column: noab212_suppl_supplementary_table_s16.xlsx-GENES-P3_GO_0030198_extracellular_matrix_organization
Caption: of TGF-β1 and SMAD activation, we performed RNA sequencing of the responder cell lines GG**16**  Click here for additional data file

Genes (52): ITGB1 COL5A2 COL7A1 GAS6 BGN AEBP1 B4GALT1 COL1A1 TIMP1 SH3PXD2A COL6A2 PHLDB1 TGFBI CCN2 FAP P4HA1 COL6A1 ITGB5 FBN1 CCN1 EMILIN1 TGFB1 FURIN COL3A1 FN1 MMP2 SPARC MMP10 TIMP2 TGFBR1 ADTRP COL18A1 PLOD2 ABL1 COL5A1 POSTN COL22A1 ADAM19 COL4A1 LOXL3 MMP14 MFAP4 SERPINE1 ITGA5 ITGB3 SERPINH1 MMP1 COL6A3 HTRA1 CREB3L1 COL1A2 PDGFA
Column: noab212_suppl_supplementary_table_s16.xlsx-GENES-GG6_GO_0030198_extracellular_matrix_organization
Caption: of TGF-β1 and SMAD activation, we performed RNA sequencing of the responder cell lines GG**16**  Click here for additional data file

Genes (9): HAS2 CCN2 ATP7A FBN2 THBS1 COL1A1 MFAP4 TGFBI MMP15
Column: noab212_suppl_supplementary_table_s16.xlsx-GENES-GG16_GO_0030198_extracellular_matrix_organization; noab212_suppl_supplementary_table_s15.xlsx-GENES-GG16_GO_0043062_extracellular_structure_organization
Caption: of TGF-β1 and SMAD activation, we performed RNA sequencing of the responder cell lines GG**16**  Click here for additional data file

Genes (35): COL22A1 PLOD2 ITGB5 COL6A1 TIMP1 MFAP4 P4HA1 EMILIN1 TGFB1 FN1 COL6A2 COL7A1 SH3PXD2A ADAM19 HTRA1 GAS6 FAP COL4A1 CCN2 COL6A3 MMP2 PHLDB1 ITGB1 LOXL3 CCN1 SERPINE1 B4GALT1 ABL1 ITGA5 TGFBI ADTRP COL1A1 MMP14 ITGB3 POSTN
Column: noab212_suppl_supplementary_table_s16.xlsx-GENES-P3_GG6_common_genes
Caption: of TGF-β1 and SMAD activation, we performed RNA sequencing of the responder cell lines GG**16**  Click here for additional data file

Genes (8): ATP7A TGFBI CCN2 MFAP4 MMP15 THBS1 COL1A1 HAS2
Column: noab212_suppl_supplementary_table_s16.xlsx-GENES-P3_GG16_common_genes; noab212_suppl_supplementary_table_s15.xlsx-GENES-P3_GG16_common_genes
Caption: of TGF-β1 and SMAD activation, we performed RNA sequencing of the responder cell lines GG**16**  Click here for additional data file

Genes (97): ATP7A COL22A1 CLASP1 ITGA3 ITGA11 LIPG ITGA5 LAMA1 COL4A1 COL9A3 SPP1 PDGFB THBS1 ITGB5 ATXN1L ADAM10 VWA1 TGFB2 TNR COL6A1 B4GALT1 PLOD1 CCN1 ADTRP ABL1 HAS2 PDGFRA JAM3 GAS6 ITGA1 MMP15 CSGALNACT1 ANTXR1 ITGA2 ADAMTS3 VCAN MMP16 SH3PXD2A EMILIN1 TGFBI TGFB1 HTRA1 ITGAV P4HB COL1A1 FSCN1 ELN MFAP2 TNC SERPINE1 COL4A2 PXDN COL6A2 MMP9 COL6A3 A2M BMP1 ITGB3 APP COL16A1 ITGB1 GFAP FAP LAMB1 NCAN LOXL3 TNFRSF11B PRKACA COL12A1 KDR COMP ADAMTS4 ARF1 COL7A1 COL27A1 ITGA4 TIMP1 LAMC1 CCN2 MFAP4 P4HA1 PRKACB PHLDB1 POSTN PLOD2 ITGA6 ADAM19 MMP2 MMP14 JAM2 LAMB3 ANXA2 SOX9 BSG SULF2 CYP1B1 FN1
Column: noab212_suppl_supplementary_table_s15.xlsx-GENES-P3_GO_0043062_extracellular_structure_organization
Caption: while also 4 genes were in common between all 3 cell lines (Figure 5c; **Supplementary Tables 15**)  Click here for additional data file

Genes (55): PDGFA COL3A1 EMILIN1 COL5A2 GAS6 ADTRP SH3PXD2A FBN1 CCN1 TIMP2 ITGA5 MMP2 POSTN COL5A1 COL1A2 ARF1 PHLDB1 PLOD2 FAP BGN SERPINH1 CREB3L1 TIMP1 ITGB1 COL7A1 COL6A1 COL6A2 ITGB5 COL1A1 COL4A1 COL6A3 FURIN P4HA1 AEBP1 TGFBI ITGB3 FN1 ABL1 SPARC LOXL3 LIPG SERPINE1 ABCA1 B4GALT1 MMP1 COL18A1 COL22A1 TGFBR1 HTRA1 ADAM19 CCN2 MFAP4 MMP10 TGFB1 MMP14
Column: noab212_suppl_supplementary_table_s15.xlsx-GENES-GG6_GO_0043062_extracellular_structure_organization
Caption: while also 4 genes were in common between all 3 cell lines (Figure 5c; **Supplementary Tables 15**)  Click here for additional data file

Genes (37): CCN2 P4HA1 COL6A1 COL6A3 HTRA1 COL7A1 FN1 TGFBI SH3PXD2A MMP14 ITGA5 POSTN ITGB5 LOXL3 MMP2 PHLDB1 COL6A2 ADTRP GAS6 COL1A1 ITGB1 EMILIN1 FAP LIPG MFAP4 TGFB1 SERPINE1 PLOD2 TIMP1 B4GALT1 ARF1 CCN1 ABL1 ADAM19 ITGB3 COL4A1 COL22A1
Column: noab212_suppl_supplementary_table_s15.xlsx-GENES-P3_GG6_common_genes
Caption: while also 4 genes were in common between all 3 cell lines (Figure 5c; **Supplementary Tables 15**)  Click here for additional data file

Genes (46): CCDC47 UCKL1 LRRFIP1 FEN1 ANK3 PDHB FABP7 GAPVD1 MIA3 SH3KBP1 NPEPPS SCARB2 LIMD1 SIAH1 ACYP2 SF3B5 PRKAR2A STIP1 AASS COL18A1 MAP2 EPN3 PSD3 ARL8B TMEM161B IDH3A CAMK2G CLIC1 MARCKS SSBP2 GOLGA2 PROCR PTPN14 HPGD RANBP1 ZC3H13 PHLDB1 DYNC1I2 KNOP1 TBK1 TMX2 CCDC6 GSTK1 PPIL2 MRPL17 TBCC
Column: noab212_suppl_supplementary_table_s3-s9.xlsx-Table_3-Unnamed_1
Caption: as also revealed by KEGG pathway analysis and GO biological function (Supplementary Figure 7, **Supplementary Tables 8**)  Click here for additional data file

Genes (155): KIFC1 H1-3 PSMD2 RALA TARDBP HOMER3 LMO4 ATN1 RHOG EEA1 GFAP PEG10 RBBP6 MTCH2 UQCRH DPY30 NUP153 SNRNP200 DDX50 PRPF8 WDR47 MDM4 ESYT1 PABPN1 PALS1 TFE3 APPL1 ARPC4 GOLIM4 H2BC21 CKAP4 EEF1A2 STK11IP MRE11 CUL9 NUP88 YBX3 LRCH3 TRA2A MYL6B DAPK3 CYRIB ERP44 OTUD4 ZNF268 METTL26 SEC22B SUGP2 DPM1 NOB1 GTSE1 CTPS2 PAIP1 PPP2R1A ZNF787 CSNK2A2 RANBP3 TRIM25 NFIC SAP18 CLPP NHSL1 RPS15 EPB41L1 PYGO1 EFHD2 H2AZ2 UBAP2L TOX4 TUBA1C SFXN4 DUT ELAVL3 RBM26 WDR5 ROMO1 TOMM6 MAP7 SLC25A6 HIRIP3 TRMT1 XRN2 TCEA1 TUBG1 EIF5A2 IQGAP1 STAU2 SSR4 FRMD4A GTPBP4 OTOL1 NKRF UBAP1 KIAA1217 DHX30 MKI67 GNG5 PPFIBP1 ZNF771 TUBB2B GART APOBEC3C HGH1 MRPL12 BCAP31 CTBP1 SND1 MRPS18B S100A10 MRPS34 SEC13 PALM CDH23 NDUFS1 RBM33 STXBP1 CCS TMSB10 KRT31 FXR2 BBS1 PDF RPA2 EIF2AK2 HACD3 UCK1 ZCCHC8 RRP12 H1-0 CTNNB1 USP16 MEOX2 DDX6 CHTOP SRSF4 DOCK7 KPNA3 AP2A2 TMEM205 RPN2 NEMF RAE1 CBX3 TOM1 PPP2R2A CDC42EP1 CYC1 PMPCB PYM1 GADD45GIP1 LRRC59 COX4I1 CFH USP15 TOMM7
Column: noab212_suppl_supplementary_table_s3-s9.xlsx-Table_4-Unnamed_1
Caption: as also revealed by KEGG pathway analysis and GO biological function (Supplementary Figure 7, **Supplementary Tables 8**)  Click here for additional data file

Genes (174): GNAI3 RCN1 UBXN1 ARPC2 HADHA PUM1 MRPS25 SYNCRIP RPS23 TJP2 CEP131 MYEF2 ECH1 SUN2 PCMT1 SSB RAB13 XRCC5 DDX41 MBNL1 POLDIP3 CHMP2A PMPCA KANK1 ALYREF YAP1 MRPS26 UACA CTNNA1 ZCCHC3 DDX27 RPL36A TLK1 CCAR2 THYN1 LGALS3 ZC3HAV1 TK1 DDX56 KMT2D RPL37 ABCF2 AKAP8L CDC42BPA GIT1 PPP2CB SACK1D TXN FLOT1 HSD17B10 CKB LASP1 TSLIG3A CHD8 CNN2 EWSR1 ATP5ME SNX27 PRDX4 SPATS2L MRPL39 ACTN1 SART1 IDH1 IDH3B CTBP2 DNAJC11 PURA IFI16 GOLGB1 PSMD11 IVD MYO18A RAC1 HRNR FBN2 HNRNPC CAPZB ILF3 PSPC1 TRIM47 S100A6 DBN1 EIF4H P4HB TIMM50 SETDB1 CSRP2 ZYX GNL3 PPIG ACAA1 EEF1B2 TACO1 SDHA ACAP1 SUPT5H RARS1 MYO1C GOT2 PLOD1 LRPPRC MTCL2 PPA2 ATP5MG SEPHS1 PPA1 RPS28 NUP93 FHL1 CDK1 HNRNPH2 AKAP10 RALY GAA HDAC1 BRD4 SRPX TANC2 GCDH HNRNPA0 GRSF1 SF3B4 PSMA7 ARPC5L ARPC1B GLUD1 PES1 TBL2 PSMC2 RBM3 SUB1 PRRC2A CCT6A CIAO2B ALMS1 COX6A1 GPX4 TPRN PRMT5 QKI PDHA1 CNBP RBM7 IRS2 PCBP1 PPP1R9B ZNF318 PRP4K ANLN CFAP97 MAVS TWF1 PTRH1 PPP1R12C RPS7 KLC1 CAPRIN1 KHSRP DYNC1H1 PIN1 RHOT2 AHSA1 BLOC1S2 LARS1 NFX1 GTPBP1 RBM39 EDC4 STX7 VAPB ATXN2 SF1 TUBA4A
Column: noab212_suppl_supplementary_table_s3-s9.xlsx-Table_5-Unnamed_1
Caption: as also revealed by KEGG pathway analysis and GO biological function (Supplementary Figure 7, **Supplementary Tables 8**)  Click here for additional data file

Genes (23): SMAD9 BCAS2 NELFA TXNL1 LARP4B NFS1 PSMC5 STMN1 HYOU1 ACOT9 COX5B WDR26 EHD1 APC RPL22L1 HK2 AURKA STAT4 DHX38 PRUNE2 AKAP8 C1QBP SEPHS2
Column: noab212_suppl_supplementary_table_s3-s9.xlsx-Table_6-Unnamed_1
Caption: as also revealed by KEGG pathway analysis and GO biological function (Supplementary Figure 7, **Supplementary Tables 8**)  Click here for additional data file

Genes (19): EEF1E1 ALDH7A1 PPAT UBAP2 NDUFA2 RBBP7 DGKD CSRP1 MRPL14 EGLN1 HSPB8 NCOR2 SLC27A3 PC DAXX PFDN2 AP2A1 PDIA6 PDLIM7
Column: noab212_suppl_supplementary_table_s3-s9.xlsx-Table_7-Unnamed_1
Caption: as also revealed by KEGG pathway analysis and GO biological function (Supplementary Figure 7, **Supplementary Tables 8**)  Click here for additional data file

Genes (19): SEC23A RACGAP1 BAALC TOR1AIP1 MCRIP1 ANKRD17 AGO1 MBD3 CPSF7 SNX6 ACTR3 MCM6 SMAD5 WDR77 TNRC6C SNTB2 STC1 EIF4B SMAD1
Column: noab212_suppl_supplementary_table_s3-s9.xlsx-Table_8-Unnamed_1
Caption: as also revealed by KEGG pathway analysis and GO biological function (Supplementary Figure 7, **Supplementary Tables 8**)  Click here for additional data file

Genes (123): TTC9C GPX1 GRB10 TNRC6A PCLAF EML4 PSMA5 PLIN3 DNAJB4 HDAC6 HNRNPL RPS12 SYNJ1 SRP14 PSMD3 TRAF4 SORBS3 CCP110 GNAI2 OTUD6B LACTB STAU1 NOL6 EIF4G2 TIPRL SON KDM1A PGRMC1 BRK1 TFDP1 WTAP CLTA TRIM56 CNOT9 TPP1 UBA52 TSLIG3B PWP1 NSUN2 SRSF10 BUD31 DDX19B TOMM20 CBR1 MSI1 RAVER1 NAB2 G6PD MTHFR NSF EIF5B DCTPP1 TNRC6B OSBPL6 PRSS3 DLG1 LEMD3 MARK2 LONP1 PLGRKT SRRM1 PCBP2 ITPA SRPK3 VPS4A SAFB2 FAM120C CHPF UGDH PRRC2C PNN RBX1 PGRMC2 COL1A2 GAK RBM8A CD99 YTHDC1 MAML2 SLTM MRPS6 KHDRBS3 YTHDF2 FECH YWHAH PSRC1 ATP2A2 DDX47 CEP97 UTY LEPR ITIH6 DHX15 ETFB SRP9 RNF2 IDH3G AGO3 SF3A1 GFM1 EP300 FOXK1 CC2D1A TKT SLK SERPINB6 RBM15 ALDH6A1 SMAD4 MIOS DLGAP5 DOCK6 RPAP2 AP2B1 MECP2 SPCS2 PRPS2 DDX39B NCOA6 POLD1 DIDO1 H1-2 MRPS2
Column: noab212_suppl_supplementary_table_s3-s9.xlsx-Table_9-Unnamed_1
Caption: as also revealed by KEGG pathway analysis and GO biological function (Supplementary Figure 7, **Supplementary Tables 8**)  Click here for additional data file

Paper: PMC8972291 (part 2 of 2)
